Paper: PMC6933835
Source: Rummagene, which extracts columns of genes from supplementary tables. Genes are given as human symbols even where the study used another organism, and not in the table's order.

Column: Data_Sheet_1.docx-0-TLR1
Caption: PCR detection system (Bio-Rad Laboratories, Hercules, CA, United States). The primers are detailed in **Supplementary Table S1**  Primer sequences for real-time PCR  Click here for additional data file
Genes (16): SLC27A5 IFNG TLR7 IL6 TLR4 TLR8 TLR6 MAF TLR2 TLR3 TNF IL1B IDO1 IL13 TLR9 IL5
